Gene lists read by software from the paper's tables and supplementary files (Rummagene). Names were converted to human gene symbols, whatever the organism studied; row order is not kept.

Genes (641): XCL1, WDR45, ITGA2, PSMD8, RTP5, TMED2, WDR11, SLC51B, SLC39A6, POLR3G, AGTR1, KSR1, FBXO43, UBXN6, HSD3B2, STK40, STARD10, GNAI2, AURKAIP1, CHRNA6, MARCKS, SLC26A9, KRAS, NR5A2, KCNJ8, TEX101, SNF8, HOXA7, AHSG, SERPINE1, GPC2, OR10K1, INSR, FGF10, CAV1, TNK2, TMEM65, GATA1, ARNT2, SLC20A1, BMP4, GNGT2, PAK1, B3GALT2, PXN, DUSP19, DOK5, EPHB2, EIF3M, NADK2, IL23R, RAC1, ANAPC5, USP9X, USP22, NEDD4, RAG2, KIF18A, SLC18A2, SERPINB2, ERCC6, ICA1, IKBKB, NUP35, VAC14, ZNF366, SST, NPM1, FOXD1, H2AC20, S1PR2, PPP1R18, HLA-DRB4, MRPS6, ADA, IFI35, MEIS1, BCL2A1, NLE1, SEMA4F, CD33, S1PR1, ANXA8, OR1L6, CHERP, TUSC2, OGT, CALB1, SLC3A2, GSN, UMOD, MMP12, PDZD7, VNN1, CEP63, ZFP42, ANGPT4, CLTC, CASP4, RAB27A, SLC2A9, F2R, IL33, KCNC2, NLRP2B, PRKCA, CAST, FEN1, PSMB10, OFD1, VLDLR, PIAS3, PCK1, NIPBL, CDK10, CHRNA4, GOLGA3, BMP7, STXBP3, TOR1A, DUSP3, ATP6V0A4, SERPINH1, NOX4, MAPK14, RAPGEF3, MBP, CLASP2, SPN, WASF1, CHRNA1, CTNNB1, RORC, RBBP7, PRKACG, POLH, FUT8, MSN, ERCC1, FASTKD1, WFIKKN2, BICD2, HPX, HIPK2, GSDME, RPS21, FOXO1, FMOD, UBA7, TMOD4, GTF2F2, HS3ST4, PIGB, SUMO1, SLCO1A2, EQTN, PPCDC, USP47, NSDHL, SORD, NKX2-8, NUSAP1, RPL22, B4GALNT1, SLC11A2, NR4A2, GYPA, PKIB, MEF2B, FLRT2, AMPH, DNAJC5, COX7B2, KCNIP2, ACTB, EDN2, SCN10A, PAFAH1B1, EYS, OR52J3, GIPC1, SHB, RIN2, NMUR2, PLOD1, DAPK3, TSPO, NCS1, DOK2, ASB2, WASHC1, CBX8, NUDT19, RXRG, NDUFA7, PTPN11, FAF1, PKD1L1, OR6B3, MDH1, EFR3B, ARL4C, RIMS1, PSME3, PGRMC2, P2RY12, RPL30, CBL, CABYR, KISS1R, KLF4, CSRNP1, DHFR2, STAR, ZMYND8, CYLC2, SMO, HRH3, HIP1, DOK7, CARF, HMBS, ALX1, KCNK9, ATP6V1E1, FGFRL1, SPTLC1, SLC29A3, WDR46, GHRL, DOCK7, ATP7A, MAFB, TGFB1, PPARA, RNF19B, PDE4B, PACS1, SLC30A7, LBX1, TRPV2, PSMD2, PFN2, CSK, RGCC, EZR, ARHGAP31, CTSL, SOX10, ZEB2, RAB3B, DYNLL1, PIP4K2A, POU3F2, ADRB2, NHERF2, PPP2CA, HES5, GH1, TLR3, BCR, CFTR, STX2, SNAP47, SPHK1, KIF12, BBS10, EXT2, ARHGEF9, JAKMIP1, GALNT1, DGKA, ANO1, COX6A1, CBX3, HLA-DMA, CAMK2G, ABHD14B, GNG4, TUBGCP3, S100A10, PPY, TRIM28, PAX6, MS4A6E, GPER1, SLC24A2, MAX, ZWILCH, PHIP, NKX2-2, TRPV3, SPIN1, PDE4A, BOP1, GSX1, TKTL1, PLN, PLK1, CLEC4A, FLT1, SLC34A2, TUT1, DNAAF19, WFDC1, TBC1D7, DLG1, EHMT2, ZBTB16, ODAD3, UTP14A, PLA2G6, ORMDL1, NPC1L1, UBE2A, HPCAL1, CEACAM1, HLA-DQA2, RPTOR, EDC4, PHOSPHO2-KLHL23, EDNRA, LCP1, ZMYND11, MAPKAPK5, RNF207, EXOSC7, MUCL1, ESR2, VAX1, SERPINE3, SLC6A3, SLC20A2, MCM6, SCAMP5, BAX, PFKFB3, SLC44A5, RAB17, E2F4, DUSP9, YWHAQ, LDB1, GLIPR2, ADHFE1, CDK5, SGTA, CD47, SORT1, ADCYAP1, PADI4, ACTR5, VEGFA, CD74, SRCIN1, APOBEC3H, CAPZA1, TFDP1, ETF1, SLC12A1, TRAT1, DCP1A, ARHGEF2, E4F1, BBS4, PKP3, TRPC6, PLSCR1, IL5RA, SV2A, XBP1, TENM4, POMT2, GLI3, AMACR, PLCB2, OR2J3, MED31, ADCY10, RHBDD2, EPHA2, PKD2, BICD1, PSPH, TMOD2, ITGB3, SEMA4A, POLR3E, GNAT1, PTGDR, TRAFD1, RPS6KA4, CYP7A1, DYNC1LI1, RPS26, SHANK3, ALDH18A1, ACSS1, RNF14, SAV1, LIG4, RAG1, BCL2L11, CCL7, RHOQ, MFSD12, CHRM3, SLC11A1, HBEGF, HDAC2, HNRNPL, CAMK2A, DEGS2, CD59, SMARCA2, PSMA7, SPTY2D1, DGKI, NPPA, PDE3A, LHX2, SLC2A4, OR52N5, HCRT, AMBP, SEMA4G, COL9A1, CDC5L, CFL2, MFN2, IDH3G, SLC34A1, MCFD2, TBX21, SRSF1, UCP2, PIK3CA, LCK, KCNS1, IFNA2, STT3A, SGF29, SUOX, SH3GL1, RYK, PTPRN, CDC42, EPGN, CUBN, MYOD1, ADAMTS13, NLRC4, IL1B, FABP1, RPL37A, NDUFA13, KRT4, PARK7, LMX1B, VAMP7, GDF5, PSMD7, IFNA14, ACHE, BACH1, HRAS, STAB2, INHBB, FEZF2, AZGP1, CSTL1, PROKR1, BAD, KIZ, ICOSLG, RDX, IRF3, RFLNB, POLE4, RBX1, LEF1, IPO4, SNRPB2, ZNF335, XRN1, PHEX, RANGAP1, COL2A1, BUB1B, WDFY3, WNT2B, FOXP1, CD3E, MCM2, SOS2, FBLN5, PIK3R1, EGF, CD226, PINX1, RSAD2, PHYH, UBE2D1, SPTBN5, SLC26A5, CSF1R, RPL23, F2RL1, PRKG1, PRLH, NEURL3, MBD2, XRCC2, DCLRE1A, FLRT3, MMP3, PRKCQ, LATS1, TRIM27, DNAI1, ALX4, CHL1, SGK1, PKD1, COL18A1, SPDEF, POP4, NPTN, ZNF157, SOX18, FBXO6, TOP2B, CADPS2, BRAF, HNF4A, RAB3GAP2, CD40LG, OR2K2, SLC5A3, NRP1, RHOA, FADD, DHX29, GNAI3, DCHS1, GUCY2D, FBLL1, STAP1, CHPF2, XRCC5, RAF1, TTLL4, BBS2, TIMP2, BMP2, EIF2S1, OPRM1, NKX2-5, CABP1, INPP5K, FAS, ADM2, U2AF1, DNAJC27, TFAP2B, DDX6, BFSP2, RTTN, NODAL, ATP6V0E1, PGLYRP3, VSIG4, CRIPTO, ESR1, SUV39H1, GOT1, CDC123, RNF113B, MSX1, RAPGEF2, CSN2, GCK, RTN4R, UTS2B, BECN2, PMPCA, HIKESHI, MYC, SLC13A5, STK24, PRM2, RHOF, TBC1D12, TAMM41, OR10G3, CD79A, WNT9B, KRTAP4-8, SALL1, IL24, NF2, CREBBP, FCER1A, SNRNP40, RIPK2, MTRF1, PPM1D, NONO, LDHA, DUSP10, PLEKHF1, HSD3B7, SERINC1, CAV3, SPAM1, NPY5R, EDAR, SLC7A5, ANKH, NELL1, GAS2L3, FZD4, PLAUR, HLA-F, EXOC1, AP1M2, PRKAA1, BUD31, RPS6KA1, SPINK1, SUGP1, ANXA1, APC, LMO3, SVBP, PSAPL1, USP53, ANAPC10, NEK9, POLR2J, KDM4D
Column: pone.0200003.s006.txt--Unnamed_252

Genes (632): LRP8, BRINP2, AVPR2, ANK2, TENT2, FBXL15, PAQR5, JAKMIP2, SFMBT1, CEACAM5, TERT, ISL2, NAE1, HRH1, DDX1, PDGFB, RPA1, LAMP1, SCARF1, MS4A7, SEMA3C, IRF1, C4BPB, WDR59, TAF7, PIP5K1A, ZNF385A, USP26, LTB4R, SAA1, PRDX3, CBFB, FZD5, IL6R, MYLK2, SPAG1, ABL1, KDELR2, NUP155, TSPO, RPH3AL, KIF26B, ARG1, SLC39A5, CACNA2D2, AMELX, PSMD12, AHCYL1, FASN, SDC1, CGAS, RGS7, JUN, FZD1, TNFSF14, APOA5, SRD5A3, EIF4G3, PIBF1, ADAM17, MFAP4, SLC38A11, BLOC1S2, NKX2-5, AURKC, EZR, RAB32, NNAT, FZD3, TMEM79, CCL19, NDUFA3, NLGN2, HAS2, JAM3, RFX3, NUP107, USP16, GEMIN4, PIP5K1C, JAK1, TEX101, S100B, N4BP1, KIF12, PXDNL, MPC2, KCNIP3, PTGFR, XRCC3, SPTAN1, SAMD10, FLRT2, RNF168, DROSHA, SLC7A2, ALDH3B1, SERPINE1, CHD5, CASP2, SNAP25, TIAM1, NR0B1, CDSN, NGEF, RPS12, PPARGC1A, CCNL1, TARBP2, FMN1, ROCK2, GTF2A1, GABRA3, MBD2, C1QA, PLA2G2F, CAD, AIF1, M1AP, ITGA2, GPER1, OR5C1, ABCA7, TOR1AIP1, WDPCP, UCHL1, BAG4, PRKD1, CBLL2, CHRNA1, BRCA2, SORD, CRTAC1, KPNB1, UBE2H, SOCS5, FN1, RASSF6, TMED2, GABRB2, VANGL2, PEX6, SCAI, IFI16, SQLE, ADCY7, SELE, PRKN, NEUROD1, CPEB1, LIMK1, KCNJ13, RELA, DPYSL2, BAX, DENND1C, AIRE, ATG2A, TRIO, TCF4, DCAF1, CLOCK, FGA, ZIC1, MYO1E, SNX9, DCT, ITGA8, GSTM2, SMPD4, IRX1, ZNF175, CD3E, CXCR3, SLC17A7, HNRNPD, MYOD1, PSMD11, P2RY11, UTP18, UCN2, VPS28, RABL2A, TLR1, ILK, FBXL12, CD38, PCYT1A, RBPJ, HMOX2, SRCIN1, MMP14, CFD, TBX5, SLC6A3, WFDC1, CENPC, AKAP9, SIGLEC1, FASLG, YES1, LHX8, CETP, PLA2G4B, CTNNB1, GLUD1, AVPR1B, FMN2, PTPN18, SLC19A2, HTR2A, IL5, RHOD, SLX4, PAK3, EML4, BCL2L10, TIAL1, ZFY, CACNG1, RNF20, PEMT, ALDOA, OTULIN, C5, ZBTB17, PLA2G4F, PIGK, TIMM22, SELPLG, TRIM22, OR51B6, DSG2, SLC17A6, CAMK2D, HEYL, CNOT2, GDF3, FLRT3, BMP6, HNRNPK, CNR1, ACOX1, MPP7, FREM2, TMEM175, RHOT2, PEX1, COLQ, PKD1L2, SPAG5, H4C6, LCN2, CRH, IRX5, PDGFC, POU4F1, FOXO1, PMVK, UNC13A, AVPR1A, BCL10, DNAJC10, PTX3, PIK3CG, FSTL4, PAK5, PKD1L1, EIF4A3, SCARB1, NEK7, SLC30A9, PRKAA1, DENND1A, LATS1, ASL, GBA1, PGLYRP2, ATG3, RRM1, IL1B, PPFIA1, VPS37A, PDE2A, SULF2, ID4, MED1, RPS6, RAN, CHCHD3, TAF6L, CHRM2, PKD1, IGHMBP2, TTBK2, ID2, DUSP2, DCSTAMP, GNAS, IL12B, EPHB4, PIK3R2, PTPRA, HAND1, ATP6V1D, CREB1, ALDOC, RPL37A, ABCB4, KHSRP, SHANK1, NUP98, RAI1, CDKL5, ZPBP2, PSMD13, ACTC1, SMAD7, RORA, FARSA, ULK2, DRD5, KIF14, SETX, GSTO1, RRAS, CNST, OR5AL1, AKAP1, ICAM1, GLI3, MEF2C, PLAUR, IL23A, ADD1, PF4V1, TRIOBP, OLFM3, HEY1, INSIG1, PLEK, ABCA1, ITPKC, HRH2, SLC2A1, ANGPTL8, MAN1A1, NRG1, TPM1, PLCE1, IL17RD, ACOT8, SFRP1, GBP4, HSPBP1, FBXO5, NOP16, TBC1D17, TNFSF8, RPL4, PDE6D, AQP4, SLC9A6, GNAI1, PDPK1, CPT1A, RAB29, ERN1, RXRA, IL4, SPACA1, PMPCB, CSGALNACT2, SPRED2, KCNH1, RPL9, CLIP1, PIP5K1B, CBLB, SLC7A1, TTLL6, INHBB, SDHD, PGRMC2, ICAM2, CLASP2, CCSAP, CXCR4, NECTIN3, MYO1D, VPS54, KCNH3, NDUFB6, ATOH8, EXOSC2, TFIP11, GABARAPL1, ESRRA, PLCL2, CCR8, MAN1B1, HLA-C, OR51B2, KCNS2, PAK1, PAPSS2, CASQ1, TMEM190, PITPNM3, GH2, ACSM2B, CYFIP1, PKIA, HMGCR, ROCK1, KGD4, MSH6, APOA2, SHMT1, ACP5, PSMD4, FBXO31, SLC22A5, IL33, PRAMEF10, ACSL6, RNF4, GRM8, VCP, PKD2, RHOH, CDK16, PTH, EPN2, IFNG, TRIM38, EZH2, THY1, ACVR2A, RECQL5, KEAP1, MAP2K4, CAV2, ANAPC16, CRIM1, CCR5, LRP5, PEAK1, OR2J3, KISS1, ATP6V0B, TSSK4, KCTD12, PSMD1, RAF1, BAHD1, COL3A1, TCF3, IL7, SEMA3D, KCNN4, PRSS12, PSENEN, SYT1, RUVBL2, SNAP47, RAB3D, OR1S1, IRF5, ABCG8, PIAS4, ADRB2, PKD2L1, SERPINB5, CCL18, PPP3CB, SLC17A3, CSNK1A1, CDK6, OR7A17, NDC1, SPACA3, SLC22A12, C5AR1, TADA3, CUL4B, MOSPD1, GPX1, MED14, AKIRIN2, NRP2, TAS2R38, NDUFA10, TASOR, SFN, MRTO4, ERRFI1, B9D1, CAV1, ERP44, APOBEC3G, ADIPOQ, CAMK2G, SPTBN2, DCXR, STK26, CPNE5, GRIN2C, MSL3, WNT2B, SLC25A24, SPCS3, RBL1, PARP3, EPHA1, USH1G, CDKN2A, CDK5RAP3, HACD1, NUBP2, RNF113A, SOX11, VDR, CD28, ACVR1C, EGFR, SMAD2, CAPZA2, CHMP6, S100A12, TMEM131L, CYP26B1, OSBPL5, IRAK2, CATSPERD, IRX2, GALNT11, VPS4A, STK4, WBP11, CHTOP, PMS1, SCG2, PTPA, CATSPER1, UBASH3B, MPC1, SLC38A1, ITGA1, BHMT, CREB3, SERPINF1, TMOD4, LFNG, S100A13, NPR1, TMBIM1, PSMB8, PIN1, NSF, MTIF2, CPS1, KCNAB1, ITGB3BP, UCHL3, SMG6, TNFRSF1B, PSEN1, TDRD12, PHOSPHO1, LOC102724197, SHQ1, PRSS57, ALS2, UBE2E1, KRT1, NACC2, ATP8A1, NTRK1, PRKAB1, LSM10, SCN8A, MSX1, CLDN14, RAB30, FNBP1L, PKM, TP53, ANXA1, BMP4, DLX5, P2RX3, ZNRF2, MAPK6, RRM2B, FKBP1B, AOC2, NR2E1, CHMP3, IGF1, NDUFA7, ZNF212, HOXA9, LILRA1, MEF2A, CCL3L3, CDH17, RGS14, PPM1E, TNFRSF14, CDC14A, FGF1, ASAP1, MMP10, EVI5, TRPC7, PDE8B, DUSP4, NUP153, USP39, ARRB1, GRIA1, LCP1, AGO2, POLR2H, SERPINB9, DRD2, MRPL19, LDLRAP1, THPO, DRD1, GUCA1A
Column: pone.0200003.s006.txt--Unnamed_253

Genes (623): AKR1C3, BLM, L1CAM, GAS2L1, PSMD6, RIPK3, NPSR1, AVPR1A, TMED2, SOX8, SERPINB5, PIGG, LRPPRC, PRKCZ, STATH, PARN, MAP10, HEG1, CDKN1B, CACNA2D2, GRIK5, VAPA, DLG3, F2R, ANGPT2, LGALS9, DDX60, CORO7, APOB, NCOA2, PML, SLIT1, GALR1, AP1G1, MALRD1, HIPK1, CTF1, SLX4, NBEAL2, ALDOB, MRPL24, UCKL1, MGST2, ITGAX, DYNC2I2, MCF2, TNKS, UGCG, MORF4L1, KDM4D, ZNF540, MACF1, H3-3A, TNNI3, ARL2, ATG13, NCBP1, SNAP25, KNL1, PPP1CA, FEN1, NPPB, CCL23, HBA2, DPF2, PROS1, RAN, CALB2, EDF1, NMT1, GABBR1, ANAPC7, CXCL8, PPP3CB, HCK, RPL18, HMGXB4, TGFBR2, GJB6, CHRNA1, TRAT1, RHOT1, NR0B1, RDH10, GPT2, ADCY9, A2ML1, CACNB1, PLXNA2, KCNA3, PARP3, AICDA, CAPG, ZMYND11, ACSL3, SOX9, RP2, CCK, OR14I1, CLTCL1, UNC13A, ITGB7, VN1R4, PDP1, CCL26, PITPNM3, PRKCE, SLC9A3, RNF2, EFTUD2, SMARCC1, NPAS2, E2F4, NUP107, CCS, GBA1, NCK1, AKAP8L, MYOC, TRIP6, FOXA1, POU4F1, FAM13B, FBXO22, RRN3, MRC1, TXK, KLF10, PDGFRA, XBP1, HYAL2, DGUOK, TMEM165, AP2M1, AURKC, CHAF1B, ATP6V0D1, FBN1, ALK, GGH, EPAS1, PHYH, RRP8, CCL3, BRAF, ORC1, STAP1, IL2, ALKBH3, NCF1, RBMX, PURB, PTDSS2, RBM41, ZNF180, CYTH3, CUX1, AP1S2, ADRB2, TAOK3, NOP2, ENC1, SCIN, NUP37, SOX18, GUCY1B1, CREBBP, MT2A, SLC6A1, LILRB1, SIX2, BMPR1B, SLC17A2, CLDN16, FLRT1, PFKM, OR2B3, PPP2CB, LZTS1, ROBO1, ERO1A, H4C16, PDGFB, PTPN1, RBL2, EEF1A2, PLK2, GRHL1, VASN, SLC17A9, PLIN5, HAND2, SLC17A6, TIMP1, SLC1A3, IL17A, CCT8, IFNL1, CACNA1A, LRP4, PEX5, CCNB1, MAPK7, FTH1, TCF7L2, GATA3, UBE4A, ACTN3, UBE2V2, IP6K3, PBX1, KHK, COL1A2, IFNA7, ANKLE2, ACAD11, CRYGS, FKBP4, CASP1, SLC4A3, NPL, USP6NL, ATP2B2, LDB1, NIT2, PSMD14, DLX2, HAO1, FYN, PLOD3, EEF2KMT, FGA, NPPA, PSMD1, SMC1B, DNM1, ST6GAL1, KLRF1, FOXF1, MED20, TMEM59, MICALL2, KCNC2, CALR, USP36, CDK3, PRAME, RSPH1, CORO1B, PRKACA, SYNGAP1, CDKN3, RUVBL2, PAM, CLDN22, ZC3HAV1, VEGFA, C15orf62, NCSTN, MTTP, SLC25A16, MAX, RPL10, SPTBN4, LPAR3, ITIH5, BMAL1, ETNK1, IL1B, UBE2E1, TMC8, EXOSC3, HESX1, TGFB2, TSC1, EGFR, RPL24, CST3, GJB1, SHC1, CDK1, NDUFS3, DDX4, FLVCR1, DNAJA3, CHRNA3, DNAJC27, ECT2, SAMD14, CCL28, FOXL2, UBE2L3, FGF20, TLR2, CKMT1A, TSKU, GUF1, ATP8B4, SHMT2, RYR2, COX7A2, PQBP1, UBE2D4, DGKQ, DSP, TAF10, KCNJ14, PDCD4, NSA2, IL13, CEBPA, PSMC5, EP300, OPRM1, BCL10, TOMM40L, CBARP, TLR3, CPEB4, SLC7A14, LTF, METTL3, LAYN, MEGF8, TNF, NOTCH1, HMGB1, ACTR10, ATP6V1D, ANG, CARD18, ADH1A, SLC18A2, NALCN, H4C14, WASHC1, GIPC1, PAN2, KCNIP3, WFIKKN1, CDK10, CCR7, ANAPC1, PTCH1, HBEGF, PAWR, SHROOM2, ADCY3, RAB11FIP4, CARD10, DOC2A, RIPK4, P2RX7, ANAPC5, SMDT1, USPL1, HTR2C, TIMELESS, ZNF711, TSPAN32, NR5A2, WHR1, SLC30A1, GNA13, FZD1, TFEB, LNX1, KRT8, SEMA4F, SYT13, GDF5, SENP3, RCSD1, NDUFB4, H3C10, CAMK2B, TIMM9, RPL3, HNRNPU, ABL1, PTEN, PROM1, GHR, FAS, PHLDA3, NOX4, ARAP2, AHSG, FADD, COX11, TGFB3, HMG20B, RPS10, XRN2, DEPDC1B, KIFC1, RIGI, SRL, NBN, HAX1, ABL2, FEZF1, PSMA3, POLE, GCLM, NECTIN4, UBOX5, WNT1, DAAM1, TNC, PKD2, SCNN1A, PRKCG, CATSPER4, VPS33A, SULF2, GSK3A, CD3E, SNCA, SLC22A25, RNF8, GEMIN4, MTG1, GSTM3, ST6GALNAC6, NOL9, CARD9, DLL4, WNT2, CRHBP, RGS2, LYPLA1, KCNQ1, RAP2C, OR5L2, HTR3B, RUFY3, EIF2AK3, TERB1, FCN3, ERAP1, ITGB1, CTPS1, TRIM5, CHRNB4, ASPRV1, PARD3, DAG1, EHF, TP53INP2, COL25A1, MGLL, COQ3, RAD23B, PSMF1, FLRT3, ANTXR1, FFAR3, PRKDC, ICAM1, ALDH1A1, HLA-DRB4, HLA-DRB5, USF1, MUC20, CPXM1, EXOC2, ACSM3, ALDH5A1, ATG9B, NFKBIL1, NEDD4, GAS6, CYP2F1, CDX1, COL7A1, TOPORS, HSPH1, LSS, MAGT1, RIPK2, CX3CR1, LRRC19, PTK2, OR2T10, NODAL, MED6, KCNV2, MEIS2, CAV3, SASS6, PURA, RELN, ITPR1, GPAT2, ABCB4, TIE1, TRPC6, SEMA7A, PLPP3, UTP3, TNFSF11, IFNA6, CASP3, CD9, MTMR2, CYTH2, GBP5, UQCRB, TOLLIP, HRH3, RPL3L, B2M, PPARA, PLXNB2, PTPRN2, RPL28, PDCD1LG2, KIF21B, WNT8A, ADORA1, KCNB1, ADAMTS7, EIF5A2, OR1K1, HUWE1, GRID2IP, FSD1, COL11A1, WT1, SRF, RPS19, PNKD, ELK1, POMT1, GCK, PTPN2, CTNNA1, IL9R, ATG4B, SLC9A9, TMF1, ABCA12, BMP7, NDFIP1, IL6, MUC12, EPYC, GTF2F1, HPRT1, CXXC4, BORA, CRMP1, KCNK9, GJA1, HDAC6, RMI1, NOD2, PDE3A, PAQR3, SFN, ATP1A3, OR6K2, EREG, KIF14, CNTN2, HOOK3, CSNK1G3, PTPA, GNAT2, MYADM, CRIP1, WEE1, OLFM2, OR6Y1, EML4, LIN7C, BCAR1, EEF2K, ELANE, FOXB1, NBEA, KIF5B, ABCA8, ATP8A2, SLC52A2, CXCL12, CCL17, FOXS1, GCH1, SERPINB11, MTPAP, SLC37A3, BTK, CHCHD10, APEX1, KLF1, ASS1, IL12A, RTP2, SLAMF6, POM121C, GRIK4, ZSWIM6, GPLD1, MAFK, TRPM1, OR12D2, RERE, ACP5, TERB2, CARTPT, VAMP1, PSMB7, PAK1, FKBP1A, SENP1, AXIN2, GRIK2, LYN, VIPR1, LEF1, ACTA2
Column: pone.0200003.s006.txt--Unnamed_254

Genes (613): JPH2, PRAMEF22, MSX2, AGTRAP, HDAC2, CASP2, CTNNB1, XCL1, RIN1, SLC12A2, H2BC12, SLC5A8, SLC1A6, VPS13A, ATRX, SEC14L1, ISL1, NKAIN1, NRG4, GSK3B, EGFR, PDE4B, CSRP3, TNFRSF11B, LLGL2, HVCN1, TBC1D10B, POU3F4, NKX2-1, ECH1, NSUN4, SPTBN1, CORIN, PCCB, ILK, NOD1, MGST1, OR2J2, SYNGAP1, CHRNE, FFAR4, CXCL14, MPC2, FOXC1, ABCA1, ECRG4, DRG1, RAB7A, ELAC2, HLA-DRB3, GPHN, ECE1, CUL3, PJA2, NKX2-5, PSMA1, FGF13, SCN1B, CCL5, STRADB, IFNA10, TFRC, SEMA4A, APPL1, OR2A5, EFNB1, RASA1, IL27RA, RGS19, LZTS2, SBNO2, DEAF1, FKBP15, VLDLR, CNOT6L, VPS33A, PIGL, ARL13B, CSF2RA, SLC6A3, ABCC12, CCND1, RTKN, CTR9, SLC25A10, SLF1, AP1B1, GABRB1, CAMSAP3, PML, NDUFB4, ANXA1, TBC1D22A, ID2, RYR1, OR52N4, BCLAF1, ANXA4, PPID, CDIP1, LAT, MAEL, RTF1, FIS1, SYT16, ALKBH5, KHDRBS1, APOA5, DPCD, SRSF7, SPNS2, BACE2, MRPL53, UBE2B, HMGCR, SLC29A1, TARDBP, PIK3CB, PDE7B, TIMP2, EPHA2, F2RL3, HLA-DPA1, LIF, TIRAP, P2RX7, PPIE, STING1, RPS14, FGF9, TIE1, DNAH3, AQP8, FCHO2, TRPA1, NTRK1, RPL39, IGF2R, SEMA4C, OR7G2, CTNNA2, UBA5, TRIM54, GRK4, PDE9A, LAX1, CSK, BMP2, SGMS2, BBS4, ANP32E, NTS, HCN1, FBXO5, CAMK2D, SH3BP5, SELE, BCAR1, ADCY4, DDX31, TLN1, NOX4, KCNJ2, PXYLP1, OR2F1, RPL3L, PTGIS, GOLGA2, PDK3, NDUFA13, NOTCH4, PIK3C2A, PARP1, SMPDL3A, ACOXL, RPL22L1, DHCR24, NEUROD1, PRSS50, POLG, GPER1, CNR1, SYK, MRPL18, LMO2, RPS27A, ERCC1, IZUMO1R, PTEN, PAFAH1B1, CH25H, TCIM, OR5K1, RARG, ARHGAP31, GDNF, SPINK5, DECR1, SOCS2, PLTP, GJC2, MYB, KCNAB3, AHSG, ST8SIA1, MAP2K1, DNAAF1, CHST14, COP1, GLIPR1L1, FOXN1, PRDM2, UQCC3, CCL17, HRG, CD2BP2, NFE2L2, CRIPT, WNT7B, VAMP2, PLK1, DPY30, OR4F29, RAP1A, ELL3, DNAH2, ATM, KCNJ4, UBXN4, MMP21, PLCG2, GDF7, RAB11FIP2, ANK2, PRL, ATP5MGL, PLXNA4, SLC7A7, KCNJ5, TOB1, TP53, RELN, CDH1, STAT3, FOXN4, WWC1, FZD5, UBE2D1, TMEM9B, E2F1, FMN1, COA1, TIAM1, ASS1, AKT2, LPO, NOS3, MAGEA1, GABRE, FASN, THBD, KIRREL1, BAZ2A, THEMIS, CTNS, ADORA1, GNG12, INO80B, COBL, MAPK7, CACNA2D2, SHTN1, KCTD17, DCAF11, HS6ST1, ITGA8, G6PC3, ERCC8, PSMB4, FMN2, TOPORS, SPPL2C, MTMR3, ELAVL2, SLC30A7, OGT, CDC50A, GBX1, PLEKHA1, HELB, RECK, ADAM10, CAPN3, CDC23, MREG, FABP1, KDM2B, SYCE3, ARHGEF18, GLRA1, ABCB6, CENPA, UBE2Q1, DPH7, PIF1, STOX1, RAD51C, S100A7, MAP2K5, RHBDF1, CYP1A1, HLA-DRB4, JAM2, KRTAP22-2, SCN10A, C1QTNF1, STX2, MEGF8, HHIPL2, HBA1, CARD8, SNAP91, ATP1A1, HDAC4, VPS37A, NLRP6, SFTPD, WASF1, UNC5CL, JAK3, CLTRN, CTF1, GSTO2, CAB39L, SIRT6, PDGFC, AASDH, NOXO1, ACE, CD48, PFKFB1, RGS14, MNX1, DNER, GLI2, TAS2R19, KIF13B, ID4, ZNF695, JPH4, KIFC1, XPO1, MAS1, ZEB1, PTPRK, KPNB1, TICAM1, BOC, SPRED2, MMP14, DRP2, ADPRM, VIP, CDK14, HDGFL3, SPATA19, SOX9, RB1, SFTPA1, FABP4, GATA2, PRODH, PRKN, CD24, TNRC6A, FBXO32, SERPINA3, HMGA2, WT1, ABCD1, P2RY8, ELMO1, PRKCQ, MED17, THY1, MVD, MCFD2, VAPB, VGF, SEMA3A, IQSEC3, PLAU, RUNX2, RAB27A, CELSR1, HPS4, OCLN, PSMD13, URB1, CHRND, TRIM37, KLHL31, C4BPA, SGK1, MUC5B, ANXA2, OR7G1, FCER1A, CALCB, RRN3, NACA, VANGL2, CACNA1A, PKP4, FGF23, RDH12, MSH3, IFNL3, THBS2, ZCCHC9, CDC42, IDI1, ERP29, ASPH, MMP16, ASPN, OPA1, NTRK3, UBB, RRAGD, ANAPC11, PDX1, TRPC5, REXO2, SETD1B, TEKT1, ETNK2, IST1, PDS5A, IL6, GHSR, CEP162, ANGPT1, ZNF304, BSG, NDUFS6, ZNF354B, TRAT1, TOM1L1, CRYM, NUDT16L1, ADAM29, NLGN3, CDC27, ZNF114, MUC1, TH, MYO5B, DLG1, SRGAP2, CARTPT, SCGB2A1, TGFBR2, SLC46A1, VPS35, RPF2, LACRT, PIGP, ARRB1, UBE2G1, PGD, IL1B, C1QTNF3, UCHL1, ARAP1, ADAM8, ID1, CMA1, ABCF1, FADD, MYH9, SLC9A2, E2F8, PIK3CA, ATP6V0D1, SHANK1, CCL3L1, SFRP2, TMEM63A, BARX1, HMOX1, CKS2, CHAC1, TRPC6, CIB1, IGFBP4, IRF7, TRAPPC6B, BCL2, HSPA4, TESC, MTR, MYL2, PDE3B, LDB3, NCOA6, ALX3, CD14, FBXO8, OR52E2, BCL2L11, TLR5, FGF19, NFE2L1, OR1C1, GAS1, ELOC, FCRL5, CANT1, REST, TMF1, SULT1C4, RGN, SYF2, CFHR1, TLR6, RPL10A, EDC3, NUF2, FSTL3, YWHAE, ALX1, SLC6A12, ADM, TMEM119, CPNE1, VPS8, BECN1, LYN, ZNF184, FAS, FMO4, CLEC4C, CPNE6, LIPI, KIF3B, CD247, PLP2, SHANK3, KAT2B, ST3GAL2, ROCK1, VCP, RPL17, TRRAP, PSMD3, BAD, TGFBRAP1, PTN, ZBTB4, PICK1, CHEK1, APBA1, MTPN, NUP107, HK3, ROBO2, CDC42BPB, OS9, TCIRG1, GLS2, AKR1C4, LPAR1, LEPROT, CLASP2, LRP8, GPRC5B, NODAL, IL11, PLXNB3, SLC16A1, ADGRE2, MGAT1, FASTKD2, PEX5L, ASCC2, MIS18BP1, CHKA, KISS1, USP6NL, CDKN2D, ERI3, PLPP4, SARM1, SERPING1, KIF5C, PKM, NABP2, HMX2, CTSH, ENTPD2, HLA-C, AKAP4, DRD2, PIKFYVE, AURKB, RNF8, MUC13, COX10, ARHGAP4, SYT3, CD3D, KCNC2
Column: pone.0200003.s006.txt--Unnamed_255

Genes (633): AKR1C1, S1PR1, SOX8, KIF23, SEH1L, MYLK, KIRREL1, ULBP3, ERCC1, PSMD3, FMNL2, TP53INP2, PSEN1, UNC119, RTN4RL2, ASL, PLK4, LCE3C, GDF7, CIMAP1D, H2AC6, GRIN1, CALCA, RAB11A, SCN11A, DSC2, MORF4L1, KLHL10, TRMT10A, CWC27, SS18, ABRAXAS1, NPC1, CTNNA2, LAMTOR2, ABCG8, H2BC13, KAT2A, CSN2, UBTF, HEY1, ELMO2, CASP4, STXBP5, EP300, PCDH1, PRKAA2, PALB2, KCNAB1, HGFAC, CNGA1, ZNHIT3, STARD8, ORC6, IL17RA, STEAP2, TMC1, PDCD6IP, SLC8A1, CDKN2D, SLC43A2, FOXO3, AKAP9, RPL4, CMTM1, CNP, ADAM9, PTK2B, HIF1A, SLC31A2, ESCO1, DRAXIN, CYP11A1, PLSCR1, NFIB, LIMK1, ADGRG2, HMGB2, MRPL11, SQSTM1, CCL1, IRAK2, COL6A3, MELK, GFPT1, NBR1, OR51B2, PIK3C2B, PIK3CB, OR9G9, PDGFA, STK38, DLG5, PDE6A, WWP1, YWHAG, BPIFB1, CAMK2B, SLC25A2, SMAD5, COX10, RAB17, NLRP12, BIRC2, GAPDHS, RPL36, NUP42, CACNG8, SEMA3B, KIF5C, BAIAP2, CALY, TF, CBL, MTMR4, CRHBP, DIAPH1, TTLL7, TNPO1, SRC, MTHFS, CNST, WDR55, GABARAPL2, GNAT1, TANK, MAPK3, SLC35B3, MRPL54, SST, IFNL1, HAVCR2, H2AC12, SLCO1B1, HMGB1, RHOA, SPINK1, CAP1, PCLAF, EIF4E, LEPROT, AP2B1, ABHD10, UNC5A, RPL32, MCUR1, PSMB3, SOD2, RNF111, H4C13, CXCL13, STX4, RSPH4A, ASIC5, CYP7A1, NOS2, NOXRED1, ATP4B, SLC26A7, JPH2, ADAM10, SORL1, STAG1, IFNB1, SLC29A1, KCNH1, ACADS, RIPK3, IL11, POMC, H4C5, SCARB1, CDK13, SETSIP, ROCK1, PADI4, SLC27A1, ARHGEF5, RPL19, WNT3A, SNCA, POLR2A, IKZF1, SERINC3, LIPC, PRKAG2, PBX1, ABL1, SKI, CBLN1, TCIRG1, VPS4B, TRIP6, DIXDC1, HIC1, TRIM25, TNFSF11, DRD3, NTF3, BEST1, CALHM1, ZNF155, WNT4, CHAT, FEZ1, NDE1, DUSP2, ARF1, PIM3, PIK3C3, POLR3GL, TWF2, TNR, PGAM4, PDE4DIP, PSMB10, HOXC4, FBXO10, PLCB1, TGFB2, MTG2, B3GAT1, SYNGR3, ITGA5, DNAJA3, REN, FDX1, RARA, STAT5B, LCMT1, EEF1AKMT2, TGFB3, FGF10, BECN2, CHKB, UBA52, PTN, ITGAD, HACD1, CACNA1A, MYL12A, CPS1, SLC6A1, SEMA7A, SKIC8, DLG1, GCG, SCO1, MYO1E, TNFSF12, C1QA, ACACB, IFIH1, PEX11B, P2RX7, TPX2, GIPC1, RAF1, SLC22A4, HIPK2, TP53, MTMR14, MLC1, MECOM, CHRNA7, SMC5, EXOSC3, LIN7C, OR52B4, RAB8A, EIF2AK3, TGM2, IL1RAP, PPP1R9B, AMBP, EVI5, F2RL1, DPF2, JAK2, SOX4, POM121C, CRHR2, HSPA4, TXK, EFHC1, HAAO, GPC1, CTNND2, VAX1, SLC44A2, SULF2, PER2, NOG, TRIM37, CLIC4, PDE2A, LGALS3BP, KAT6A, RUVBL1, CACNG5, E2F7, CD1D, RFC2, SHISA8, AKAP13, NDNF, RPLP0, ABCC4, CXCL3, HLA-E, SMARCA1, KNDC1, TWF1, ATP5F1D, ABT1, YAF2, FNIP2, SRSF5, DEFB105B, TTLL10, CYP11B2, NTHL1, HSP90AA1, E2F8, ABI1, TUSC2, ADA, AKAP7, KCNA5, ANAPC10, ADSL, LAP3, MYB, PSAP, MLH1, DYNLRB2, SLC5A2, CALM2, ELK1, PTPN23, METTL2A, TSPAN32, KIR2DS1, UCHL5, FOXE3, ELMO1, KAT2B, FNTA, MAK, NTRK1, CHEK1, KLHL20, GRIN2B, ERBB2, OR2A7, STK11, SFRP1, NACC2, BNIP2, BCL9L, RBFOX2, OR2A5, NEK2, CLOCK, TAP1, TUBA1C, PRL, ESRRG, TIMD4, HTR2B, ITIH2, PLA2G4C, GPR37, PFN1, PDYN, PDE4D, ACTR10, OR2T7, SGCE, CCK, COPS6, MTOR, TRPC6, CHRNB1, KCNMB3, ZFYVE16, ANAPC11, ESYT2, OR1A2, SLC2A4, SLC17A5, SYN3, MKKS, RETN, SACM1L, SMAD4, YWHAE, VAV3, GNG2, STX12, PAFAH1B2, DRD2, ZNF189, ZMYND11, PHACTR4, SRSF9, NR1H4, ZIC1, NUP133, EDN1, KDM2B, AHSG, SMAD3, LHX2, PHB1, SMYD3, TSPO, CTBP2, CARMIL1, SLC6A16, AXL, LMF1, CHCHD10, SMAD1, CDHR5, RB1CC1, SUV39H2, WNT1, MMRN2, AGTR1, IL6ST, PAX2, FGF20, CNTN2, RC3H1, CUBN, MAPKAPK3, RIPK1, ERCC2, UBASH3B, MAFK, TFDP1, FGD2, AIF1, CCND3, WNT5A, APBB2, OR2A4, SLC25A20, NDC1, HDC, ADRB2, NEUROG3, CHN1, SLC2A1, NFATC3, MAD2L1, DDHD2, SEMA6B, AP1G1, MRPL30, PDE4B, SNX33, GSC, EDNRA, PENK, GML, PDE6B, ADRA2A, EPGN, FASLG, ILK, GOLGA4, ABCC6, SPPL3, TOMM20, GDF11, MOS, MED12, SPATA13, SLITRK1, SNPH, THY1, CD3G, DPYSL2, AP1M2, FARSA, P2RX1, IFNA8, POU3F4, AK4, NF2, PCBP4, NRAS, SELENOP, GABRA1, GLG1, ISX, PSMC5, ACO1, MEGF8, LDHD, PLD1, CFHR1, VPS16, FLRT3, PROC, CHRDL1, NR2C1, DSE, TBC1D22B, CTCFL, NTMT2, KLHL23, RAB3IP, ZFHX2, MRPS18A, CNN2, MRPS9, CYP3A43, F2, IL3RA, IL3, DIABLO, NRG1, OR52J3, FABP9, FGF14, AMFR, BCR, FAS, AKR1D1, DLX1, LRP6, DAPL1, TNIP2, NPM1, RAC2, TRPM2, PAK1, HOXB3, MTIF2, RPTOR, PKDCC, HCLS1, PLAGL2, SPO11, ZP1, ACACA, LTB4R2, NOS3, ABCF1, CAMK2D, ASIC2, CTSC, PYDC1, ACR, PI15, COL8A1, BRCA2, GRIK2, ALG10B, SPRED1, AQP1, PDK1, EDEM1, YBX1, GTF2H5, GRIN3A, KCNA2, UBQLN2, BIRC6, TPBG, COL5A3, RNASE2, HSD3B7, SERPINA9, CRTC1, GRIA1, CER1, DYNC1H1, CDK1, RNF139, RAD1, CDC42EP2, TAF9, MTF1, FLNA, TMEM43, UTS2R, H4C15, EIF3M, MAPT, TAOK1, MAPK8IP3, IL33, ADNP, PLK5, ZNF584, SRSF12, OPRK1, MTMR6, CACNA1C, KCNAB3, KIF1B, KEAP1, EIF2A, RPS27A, PRMT2, PSMD2, OMD, NFS1, CACNA1H, DCK, ADI1, DHCR7, IGFBP1, RASSF1, CENPM, NTF4, APOH, PPP1R16B, SAXO1, SLC26A8, PMPCA, DIO2, ADAMTSL4, GCNT2, DKKL1, MYADM, PAK3, SLC9A1, ADAMTS20
Column: pone.0200003.s006.txt--Unnamed_256

Genes (624): ILDR1, PYDC1, ILK, PRR4, MTHFS, ZKSCAN8, NLRP12, ARID1A, OR8G1, ZNF655, CCL14, EIF4ENIF1, CACNA1I, FOXK2, VIL1, SMC1A, OR51T1, PITX2, DVL1, SERPINF1, GANAB, SPCS2, CAV3, MED1, SLC35E3, ARHGEF5, CXCL12, ASGR2, SEMG2, RAPGEF5, BFSP1, PRKCD, NUP205, SLC6A8, HPX, SLC6A12, CDK2, TTLL3, CCSER2, CHD4, TNF, PPP3CA, HAX1, ANAPC2, MSX1, LEP, TLR2, EYA1, SNX3, SNAP25, H2AC1, SLC1A4, RAC2, DTX4, MEFV, ERCC1, CXADR, PKIA, ATP5F1B, IL20RB, CCL3, TEX14, CPNE5, CTSL, CRLF1, GUCY2F, IFNA21, MAP2K3, PENK, IGFBP4, RAMP3, CD58, WWTR1, GABRB1, HERC3, CAMTA2, CAV1, RPS6KA1, WWC1, SV2C, IGFBP3, BIRC3, HTRA2, ATXN3, MCM9, HAPLN3, SRC, PIK3C2G, PRKD1, PLK5, CYP26A1, FZD1, FGF5, NFATC2IP, DNAJA1, KIF13A, FA2H, TULP1, SLC22A5, KIF26B, SIRT3, CXCR6, TAMALIN, TMEM67, AIM2, P2RX7, SLC30A10, ASH1L, GPAT4, ADRA2A, LIG3, NT5E, CHRNB2, NAGPA, SOCS5, SMURF2, IFT52, RAB1A, TRPM7, KIF22, PSMD1, FBXO6, MAGI2, CEBPG, GDF5, F2RL1, NDUFB7, ROCK1, UNC13A, CD53, FCGR2A, IGF2BP1, OR10A6, SLC25A38, QSOX1, RNF175, AP3S1, MTFMT, SERPINB9, PDE3A, SLC4A8, VPS18, COL11A2, SYNJ1, VWCE, TIMP1, ITGA3, A4GALT, DIRAS1, NCDN, SLCO1A2, CRHBP, IGSF9, PKIG, PAX6, RHCG, CHMP4A, CASP8, CADM1, TEX101, ENSA, BAMBI, SFRP4, BLOC1S2, PLK2, PDE6G, CCL21, CDC23, CPM, RNF44, LUC7L, KCNIP2, BUB1, TARBP2, BCL2, RBP4, PTK2, RAD51, SYT10, PEX3, SCP2, FZD5, QKI, RPL12, TAF2, AGER, PTGDS, RAN, RTP4, YWHAG, ARFGEF2, IGFBP5, CST1, DCN, FBXO10, FGD5, HOOK1, UBE2C, SOCS3, PLCG1, SNX4, OXSM, FAAP20, ITGA9, MTMR6, PIK3C2A, CRYM, PTPN1, DEFB108B, CNOT1, GATA3, TRIM6, TCIRG1, CAPN5, PRKAR2A, WDR81, CCL5, ZNG1F, TAF4B, BID, RBM8A, BFAR, ATP6V0C, LAMP1, RYR3, RNASE10, PODNL1, GXYLT2, CRACR2B, SNX15, RBBP5, PSMA2, SPAG6, ARHGEF40, BRD7, ABCC10, KIF5A, ACOD1, ASCL1, APPL1, CA9, CACNA1A, LAMA1, SLK, ADGRE1, PIF1, DLD, HLA-DQB1, AGMO, ATP5IF1, C1S, CCT8, DDIT3, RPL6, DDC, BRPF1, RERE, GNPDA2, FOXH1, ATP5ME, NEO1, COBL, TNFSF8, CACNB2, PIK3R2, NDRG3, RGN, TLR6, ANO9, RUFY3, KDM5B, ACTA1, BMP4, SLIT2, MMP20, RPE65, ARHGEF1, PRKCI, GLS2, PRKACB, RAD21, ULK1, DRD1, CHMP5, ZFPM2, HRG, RBPJ, TBC1D3B, IGF2BP2, BCL10, CCNC, SSTR1, RAB5A, VPS37B, LEF1, IPO11, ATIC, UBAP1, GDNF, ABCC4, ASPA, NDUFV3, TNFRSF9, PABPC5, TMF1, UHRF1, GAS6, FLII, HIVEP1, MLH1, FAS, STX1A, CTSK, CORO7, SRPX2, PPP1CB, FGF12, RORB, MTNR1A, NGFR, REC8, EMP2, PLEKHF1, CRIPT, PFKM, ARHGEF16, WNT7A, ATF2, PIK3CD, NSMF, OR52E8, TXLNA, SCN1A, GBP1, FGFR3, CASQ2, GCGR, CLU, ASPG, SLC39A10, TSR1, SLC2A4, SCN9A, GPC1, SLC2A2, ELF1, SAP30, SEC24B, TNFRSF21, ELF2, PHF1, LDHA, WNT3A, NDUFB1, PTBP2, PPP2R3C, HNRNPD, LBP, SLC44A2, IL6, NEUROG1, NEU1, PDK4, SLC25A33, MAOB, SPHK2, RNF151, PADI1, IL25, RPL10, CHRNA3, TNR, C1QTNF1, PRAMEF25, MRGPRE, OR6C1, ETF1, CASP8AP2, SPTBN1, ASS1, PRDM2, ACVR1B, TFAP2B, GPM6A, MINDY3, EZR, DPP4, NUP133, CHORDC1, RASGRP1, CD101, KCNQ1, RFC3, CD36, SACM1L, SNCA, NQO1, TERF1, IL12B, ADRA1D, SVBP, BPGM, FUCA2, OSR1, GRIK5, POU5F1, RPGRIP1L, GPRC5B, PRPF19, COL1A2, ITGA7, GHRL, PCDHB3, CD63, HOXD9, FYN, IFNA4, MDM2, UCN3, ADAM10, LILRB1, GH2, EIF4A3, ECT2, PKD2, CCL11, LRFN3, SLC9C2, RAB9A, PPP1CC, ANKRD1, PAM, PEX14, SETD7, CES3, MTA1, PCYT2, XRCC2, BCR, CLPSL1, UNC13D, CDK16, UBE2S, NKX2-2, RPIA, EPM2A, PPARD, THOC1, DBT, DMRTA1, TNNI3, SYT15, TNNI3K, TIAM1, TNNT2, WNT3, IL6R, ACSL4, PTEN, RRAGB, SNAP47, IFIT1, INS, PPP2R1A, RPUSD3, DSG3, LCLAT1, MXD4, NRF1, PGR, GRXCR2, RELA, MTMR1, CD180, KIF1A, HDHD5, BAIAP2L2, RGPD5, NEXN, PML, TMEM170A, MPV17L2, DNM2, NPR2, PDX1, KCNN1, ACVR2B, NLRC4, BTRC, RGS1, CEP20, PAFAH1B1, OR10H1, PARL, MYO1C, IL1B, ISL1, ARF1, SIVA1, POLR2F, SRF, MITF, NR0B1, ANXA7, SORT1, TAS2R5, VRK1, CDCA5, KIF11, TSG101, ATP5F1C, CDC42EP3, RXRA, SERINC4, DSTN, P2RX3, CHRM3, SUV39H1, ITGB1, SCARF1, GPD1, EVPL, KAT2A, LSM14B, FRS2, RNF2, DARS1, SHH, THG1L, SOCS2, FLRT2, CLEC4M, ABCA1, GIPR, IGFBP2, MUSK, ST8SIA5, RARA, TOP2A, RBX1, AP4S1, STX4, RNF19A, SRP54, SLC1A1, CCL28, C9, OR2F1, SLC7A9, EVX1, HIRA, HSPBP1, RTN4RL2, YTHDC1, PSEN1, OSBPL1A, HLA-DRB4, SESN1, GPR101, TRPA1, ACHE, DSCC1, RGCC, PTK2B, LMAN1, PTPRM, FBXL15, ILKAP, PRKCA, ZNF683, STXBP1, H3C10, ATP6V1G2, FES, ALDH3A1, STMN2, HIC1, HIF3A, SLC24A2, NEFH, UBE2N, TGFA, AURKB, ARL10, NFKBIA, DUOXA1, CRISP2, KCNK16, ERBB2, KCNAB2, EGR1, CREBBP, EXT2, NR1H4, RPL5, PEMT, SH3BP5, FOXO6, CCN5, IFT80, FZD7, ARC, GRIN2A, MYO7A, TRIO, ATRX, KLHL1, GRM4, SPTA1, UGT1A1, RPL7, LONP1, SYCE1L, RPL7L1, SIAH2, ETV5, CPVL, ADGRB3, EPHB2, EDN1, CFTR, ST6GALNAC1, EPS8L1, CD81
Column: pone.0200003.s006.txt--Unnamed_257

Paper: PMC6049916 (part 76 of 145)
